Gene lists read by software from the paper's tables and supplementary files (Rummagene). Names were converted to human gene symbols, whatever the organism studied; row order is not kept.

Genes (24): AIFM1 BCL2L11 BID BTRC CASP9 CD36 CSN1S1 ERBB4 ESR1 FGF10 FOXB1 LALBA LPGAT1 LTF MAPK1 MED1 PGR PPM1F SLC1A2 SLC1A5 SLC2A12 SLC2A13 TGFBR2 WNT5A
Column: pone.0234427.s011.xlsx-Primers_of_target_genes-Gene_ID
Caption: NCBI Primer-Blast [32] and miRprimer software [33], respectively. All primer sequences were provided in **S10 Table**  Primer sequences of miRNAs for qRT-PCR.(XLSX)  Click here for additional data file

Paper: PMC7279595
